Source: Rummagene, which extracts columns of genes from supplementary tables. Genes are given as human symbols even where the study used another organism, and not in the table's order.

Genes (89): ACP2, ACP7, ALPG, ALPI, ALPL, CDC14B, CDC25A, CDC25B, DUSP1, DUSP11, DUSP14, DUSP2, DUSP22, DUSP29, DUSP4, DUSP6, DUSP9, EYA1, GAK, HDHD2, INPP5F, MTM1, MTMR10, MTMR11, MTMR14, MTMR2, MTMR3, MTMR4, MTMR9, PALD1, PFKFB2, PFKFB3, PFKFB4, PGAM1, PGP, PHLPP1, PHLPP2, PPM1B, PPM1D, PPM1E, PPM1F, PPM1H, PPM1J, PPP1CB, PPP2CA, PPP3CA, PPP5C, PTEN, PTPN11, PTPN12, PTPN13, PTPN14, PTPN18, PTPN2, PTPN21, PTPN23, PTPN3, PTPN4, PTPN5, PTPN7, PTPN9, PTPRB, PTPRC, PTPRD, PTPRF, PTPRG, PTPRH, PTPRK, PTPRM, PTPRN2, PTPRO, PTPRR, PTPRS, PTPRT, PTPRU, PTPRZ1, RPAP2, SBF1, SBF2, SSH1, SSH2, SYNJ1, SYNJ2, TIMM50, TNS1, TNS3, TPTE2, UBASH3A, UBLCP1
Column: Table2.XLSX-Sheet1-HGNC_Gene_Symbol
Caption: Click here for additional data file

Genes (182): ACP1, ACP2, ACP3, ACP4, ACP5, ACP6, ACP7, ALPG, ALPI, ALPL, ALPP, BPGM, CDC14A, CDC14B, CDC25A, CDC25B, CDC25C, CDKN3, CTDP1, CTDSPL2, DNAJC6, DUSP1, DUSP10, DUSP11, DUSP12, DUSP14, DUSP15, DUSP16, DUSP18, DUSP19, DUSP2, DUSP21, DUSP22, DUSP23, DUSP26, DUSP28, DUSP29, DUSP3, DUSP4, DUSP5, DUSP6, DUSP7, DUSP8, DUSP9, EYA1, EYA2, EYA3, EYA4, FIG4, GAK, HDHD2, HDHD5, ILKAP, INPP5F, LHPP, MINPP1, MTM1, MTMR1, MTMR10, MTMR11, MTMR12, MTMR14, MTMR2, MTMR3, MTMR4, MTMR6, MTMR7, MTMR8, MTMR9, PALD1, PDP1, PDP2, PDXP, PFKFB1, PFKFB2, PFKFB3, PFKFB4, PGAM1, PGAM2, PGAM4, PGAM5, PGP, PHLPP1, PHLPP2, PP2D1, PPEF1, PPEF2, PPIP5K1, PPIP5K2, PPM1A, PPM1B, PPM1D, PPM1E, PPM1F, PPM1G, PPM1H, PPM1J, PPM1K, PPM1L, PPM1M, PPM1N, PPP1CA, PPP1CB, PPP1CC, PPP2CA, PPP2CB, PPP3CA, PPP3CB, PPP3CC, PPP4C, PPP5C, PPP6C, PPTC7, PTEN, PTP4A1, PTP4A2, PTP4A3, PTPDC1, PTPMT1, PTPN1, PTPN11, PTPN12, PTPN13, PTPN14, PTPN18, PTPN2, PTPN20, PTPN21, PTPN22, PTPN23, PTPN3, PTPN4, PTPN5, PTPN6, PTPN7, PTPN9, PTPRA, PTPRB, PTPRC, PTPRD, PTPRE, PTPRF, PTPRG, PTPRH, PTPRJ, PTPRK, PTPRM, PTPRN, PTPRN2, PTPRO, PTPRQ, PTPRR, PTPRS, PTPRT, PTPRU, PTPRZ1, PXYLP1, RNGTT, RPAP2, SACM1L, SBF1, SBF2, SCP2, SSH1, SSH2, SSH3, SSU72, STYX, STYXL1, SYNJ1, SYNJ2, TAB1, TIGAR, TIMM50, TNS1, TNS2, TNS3, TPTE, TPTE2, UBASH3A, UBASH3B, UBLCP1
Column: Table1.XLSX-Sheet1-Entrez_Gene_Symbol
Caption: Click here for additional data file

Genes (67): ACP1, ACP2, ACP5, ACP6, ACP7, CDKN3, CTDNEP1, CTDP1, CTDSPL2, FIG4, ILKAP, INPP5F, LHPP, MINPP1, MTMR1, MTMR10, MTMR14, MTMR3, MTMR6, MTMR9, PGAM5, PGP, PHLPP1, PP2D1, PPEF1, PPM1A, PPM1D, PPM1E, PPM1G, PPM1H, PPM1K, PPM1L, PPP4C, PPP5C, PPP6C, PRL, PTEN, PTPDC1, PTPMT1, PTPN1, PTPN12, PTPN13, PTPN14, PTPN23, PTPN3, PTPN6, PTPN9, PTPRA, PTPRB, PTPRC, PTPRD, PTPRG, PTPRK, PTPRN, PXYLP1, RNGTT, SACM1L, SBF1, SSU72, STS, STYX, STYXL1, TAB1, TIGAR, TIMM50, TRIM33, UBLCP1
Column: Table1.XLSX-Sheet1-Subfamily
Caption: Click here for additional data file

Paper: PMC10086149
